Source: Rummagene, which extracts columns of genes from supplementary tables. Genes are given as human symbols even where the study used another organism, and not in the table's order.

Genes (12): BAX, BBC3, BCL2, BCL2L11, BIK, CASP8, CFLAR, FADD, FAS, RSPO3, SPI1, TNFSF10
Column: 18_2020_Article_3738.nxml--Mouse_line

Paper: PMC8038986
